Paper: PMC7645789
Gene lists read by software from the paper's tables and supplementary files (Rummagene). Names were converted to human gene symbols, whatever the organism studied; row order is not kept.

Column: 41467_2020_19383_MOESM7_ESM.xlsx-Supplementary_Data_4-Unnamed_1
Caption: in the top half of the quantified keratinocytes proteome, with negligible expression elsewhere (Fig. **4**)  Supplementary Data 4
Genes (100): AGT, ANXA2, ANXA8L1, AP1M2, AREG, BAIAP2L1, C19orf33, C1orf116, C6orf132, CA12, CARD18, CBLC, CDH3, CERS3, CHERP, CLCA2, CNFN, COL17A1, CRCT1, CWH43, CYP27B1, CYP4F11, DLG5, DSC2, DSG2, DSG3, DUOX1, DUSP14, EGFLAM, ELMO3, ELOVL4, ERC2, ESRP1, FGFBP1, GJB3, GOLGA7B, GPD1, GRPEL1, GSDMC, HMGA2, IGSF3, INS, IRF6, JAG1, KLC3, KLK10, KLK5, KLK6, KRT13, KRT17, KRT23, KRT24, KRT33B, KRT38, KRT85, LAD1, LAMA3, LAMC2, LCN2, LIMA1, LTBP1, MED31, MISP, MTX3, MYO18A, NAV1, NAV2, NCBP2AS2, NDUFAF8, NFE2L2, NOTCH1, PKP2, PKP3, PLAU, PLCH2, PPIP5K1, PRSS8, PTGS2, RBP1, RHOD, S100A2, SACK1B, SCD5, SDR9C7, SELENOI, SELENOS, SLC20A2, SOX15, SPATS2, SPINT1, SPINT2, SPRR1A, SQLE, TMEM40, TMEM79, TNS4, TP63, VSNL1, ZNF185, ZNF385A

Column: 41467_2020_19383_MOESM6_ESM.xlsx-Supplementary_Data_3-Unnamed_1
Caption: Endosialin (CD248/TEM1) has previously been reported to be a intracellularly expressed protein in skin fibroblasts**3**  Supplementary Data 3
Genes (100): ACTN1, AK5, APCDD1L, AXL, BAG2, BGN, BSCL2, BTBD2, CALD1, CALU, CAP2, CCBE1, CD248, CD44, CDC42EP2, CDR2L, CHST14, CKAP2, COL10A1, COL11A1, COL12A1, COL6A2, COL6A3, CRABP2, CTHRC1, CXCL12, DHFR, DST, EDEM3, EIF4H, ENPP1, ERRFI1, EVA1A, FAM234A, FKBP14, FLNA, FZD7, G6PD, GNB1L, GPN3, GPX7, HEMK2, HSPB6, HSPB8, IFT20, IGFBP3, IGFBP6, IL17RA, ISLR, LAYN, LMO7, LOXL2, LRRC15, LTN1, MAGED1, MAT2B, MBNL2, MEIS1, MINPP1, MMP3, MOXD1, MRAS, MXRA8, NEK6, P3H3, P3H4, PAIP1, PAIP2B, PAM, PBX1, PCOLCE, PDZRN3, PRMT7, PRPF18, PRRX1, PSG5, PTX3, RLIG1, RND3, RPL26L1, RTL8C, RUBCN, SDC2, SEMA7A, SERPINE2, SGCD, SLC16A2, SLIT3, STBD1, SYNC, TK1, TMEM119, TMEM161A, TNC, TTC13, TYMS, UBAP2L, VASN, WWTR1, ZNF579

Column: 41467_2020_19383_MOESM12_ESM.xlsx-Supplementary_Data_9-Unnamed_1
Caption: and glycolipid antigens to other immune cells50. Using CD1c as the reference, we selected **9**  Supplementary Data 9
Genes (97): ABHD12B, ABR, ACAD10, ALOX15, APAF1, APOBR, ARF5, ARID1A, ARID4B, ARRDC1, ATG4A, BACH1, BLNK, C9orf72, CARD16, CCL22, CCR2, CD101, CD1A, CD1B, CD1C, CD1E, CHD3, CHDH, CHURC1, CLEC10A, CLEC4A, CLEC5A, CNKSR3, COX5A, COXFA4L3, CXCR2, DECR1, DEPTOR, DIPK2A, DMD, DYNC1LI1, ECHDC1, ETV6, FCHO1, FCHSD2, FLVCR2, GABARAPL2, GDPD2, GOLPH3L, HCAR3, HIVEP2, HLA-DOA, HLA-DOB, HLA-DPB1, HLA-DQA1, HLA-DQB1, HLA-DQB2, HLA-DRB1, INTS12, INTS8, KDM6B, LGALS2, LIMS2, LRRK1, LST1, MYO1E, NR4A3, NT5DC2, OGFRL1, PAIP2, PDCL3, PKIB, PLD4, PMF1, PRG3, PRX, RASAL1, REL, RNASEH1, S100B, SCLT1, SETX, SH3BP5, SIGLEC9, SIRAL1, ST6GAL1, STARD3, STIM2, STK32C, STRADA, SYNPO2, TAF9, TIPE2, TRAF1, TRIM36, TTC7A, TXLNB, VASP, WAPL, WDFY4, ZNF592

Column: 41467_2020_19383_MOESM13_ESM.xlsx-Supplementary_Data_10-Unnamed_1
Caption: sensor CD163 as a reference protein (Fig. 6e, f, Supplementary Fig. 1, Supplementary Data **10**)  Supplementary Data 10
Genes (94): ABCA1, ABCA6, ACSM5, AMT, APCS, ARHGEF10L, ARSK, AXIN1, BLVRB, C1QA, C1QB, C1QC, C2, C3AR1, C8A, CCL18, CCL3, CD14, CD163, CD163L1, CD209, CEBPD, CMKLR1, CMTM3, CRYBB1, CXCL1, CYBA, CYBB, DHX40, EPS15, ERN1, FABP7, FBN1, FCGR2B, FGL2, FHIT, FOLR2, GAS2L1, GLB1L, GPLD1, GPX3, GREM2, HFE, IGSF6, INTS6L, ITSN1, LAPTM5, LILRB1, LILRB5, MAN1A1, MCOLN1, MED14, MILR1, MMP19, MON1B, MS4A6A, MTIF2, NADK, NCF1, NFAM1, NINJ1, NPL, P2RY14, PID1, PLEKHM2, PSAPL1, RALBP1, RNASE1, RNASE2, SERPINA12, SERPINA4, SERPINA6, SERPING1, SIGLEC1, SLAMF8, SLC18B1, SLC37A2, SLC9A9, SMPDL3A, SNX3, SNX6, SRPX, STK35, TBC1D7, TBCK, TLR7, TMEM106A, TMEM176B, TRIM14, VCAN, VSIG4, XPNPEP2, ZNF516, ZNRF2

Column: 41467_2020_19383_MOESM5_ESM.xlsx-Supplementary_Data_2-Unnamed_1
Caption: analysis of epidermis identified and quantified 47 keratins (KRTs), which represents all known skin KRTs**2**  Supplementary Data 2
Genes (132): BGN, CAMP, CDSN, COL10A1, COL11A1, COL12A1, COL14A1, COL15A1, COL16A1, COL17A1, COL18A1, COL1A1, COL1A2, COL21A1, COL28A1, COL2A1, COL3A1, COL4A1, COL4A2, COL4A5, COL4A6, COL5A2, COL5A3, COL6A1, COL6A2, COL6A3, COL6A5, COL6A6, COL7A1, COL8A1, COL8A2, CXCL12, CXCL14, DCN, DEFB1, DEFB4A, DES, DPT, DSC1, DSC2, DSC3, DSG1, DSP, ELN, FLG, FLG2, IVL, JUP, KRT1, KRT10, KRT14, KRT15, KRT16, KRT17, KRT18, KRT19, KRT23, KRT24, KRT25, KRT26, KRT27, KRT28, KRT3, KRT31, KRT32, KRT33A, KRT33B, KRT34, KRT35, KRT36, KRT37, KRT38, KRT39, KRT4, KRT40, KRT5, KRT6A, KRT6B, KRT6C, KRT7, KRT71, KRT73, KRT74, KRT75, KRT77, KRT78, KRT8, KRT80, KRT81, KRT83, KRT84, KRT85, KRT86, KRT9, LAMA2, LAMA4, LAMA5, LAMB1, LAMB2, LAMB3, LAMB4, LAMC1, LAMC2, LAMC3, LUM, MMP14, MMP2, MMP3, MMP9, OGN, PKP1, PPL, PRELP, S100A12, S100A14, S100A16, S100A2, S100A3, S100A4, S100A6, S100A7, S100A8, S100A9, S100B, S100P, SERPINB5, SFN, TGM1, TGM2, TGM3, TGM5, VIM

Column: 41467_2020_19383_MOESM17_ESM.xlsx-Supplementary_Data_14-Unnamed_1
Caption: reference for defining the characteristic set of endothelial cells (Fig. 6q, r, Supplementary Data **14**)  Supplementary Data 14
Genes (99): ABCB1, ABCB11, ABLIM2, ACKR1, ADD2, ADIPOQ, ALDH1A2, ALDH3A1, ALPL, AOC3, ARAP3, BTNL9, C4BPB, C6, CALCRL, CASKIN2, CDH13, CDH5, CEP68, CLDN5, CLEC14A, DAB2IP, DNM3, DOCK9, DYSF, EBF3, ECSCR, ELK3, EMCN, ERG, EXOC3L2, FABP4, FAM43A, FRMD4B, GFOD1, GGT5, GIMAP2, GIPC3, GNG11, GUCY1B1, HID1, HLA-B, HMBOX1, HOXD8, HSPA12B, IL3RA, JAM2, KANK3, KBTBD11, KIAA1671, LRRK2, MDFIC, MEOX1, MYCT1, MYO5C, MYRIP, NEBL, NHERF2, NKIRAS2, NOS3, PALMD, PCDH1, PDE1A, PDE2A, PDGFC, PDLIM5, PLCB1, PLCB4, PLEKHA7, PLLP, PLSCR4, PML, RALGAPA2, RAPGEF3, RAPGEF4, RASIP1, RBP7, RELL1, RILPL2, ROCK2, SCARF1, SELE, SELP, SH3BGRL2, SHANK3, SHE, SHROOM4, SLC22A17, SNCG, SORBS2, SPNS2, SYNM, SYTL4, TACR1, TAF4, TAOK2, TNS2, TTC33, UTP11

Column: 41467_2020_19383_MOESM16_ESM.xlsx-Supplementary_Data_13-Supplementary_Table_13_List_of_260_differentially_expressed_proteins_between_epidermal_T_cells_ET_and_dermal_T_cells_DT
Caption: epidermal and dermal T cells exhibited clear differences (Figs. 5b and 6d, Supplementary Data **13**)  Supplementary Data 13
Genes (249): AARSD1, ABI2, ABT1, ACAT2, ACOT13, ADH1B, ADRM1, AGK, AGRN, AK4, AKAP8, ALAS1, ALDH2, ALDH3A2, ALOX15, APOC1, APOC3, ARHGAP29, ARMC1, ARMCX4, ARPC1A, ATP2A2, ATP5MF, B4GAT1, BCAP29, BORCS7, BRIX1, C1QBP, C1S, C3, CACNA1C, CALM2, CALR, CAVIN1, CBFB, CBR1, CBX3, CCL3, CD37, CD74, CDIPT, CDK9, CENPE, CFL1, CHIA, CLINT1, CMA1, CNOT2, COQ9, CSF1R, CSNK1A1, CST3, CTNNA1, CTTN, CYB5A, CYB5B, DERL1, DGUOK, DHRS7B, DOK3, DPYSL3, DPYSL4, DSC3, DYM, EBP, EEF1A2, ELP4, EPB41L3, EVPL, FAM53C, FARP2, FBH1, FBLN1, FGFR2, GC, GCC2, GCDH, GDPD3, GIMAP1, GIMAP4, GIMAP7, GNG12, GNPDA1, GPRC5C, GRSF1, GSN, H3C15, HBB, HBD, HEPHL1, HLA-C, HLA-DRA, HNRNPA3, HNRNPD, HRNR, HSPB1, IDH3B, IKZF3, INPP4B, INTS10, IRF2BP2, ISY1, KAT6A, KATNA1, KDM2B, KLKB1, KRT10, KRT14, KRT19, KRT28, KRT6B, KRTDAP, LACTB, LAMB3, LATS1, LDHB, LGALS7, LGALSL, LIG1, LSM14A, LUC7L2, LY6D, MAIP1, MCL1, METAP2, MICOS10, MICU1, MSMO1, MT-CO3, MX2, MYH11, MYH15, MYH9, MYO1A, NDUFA11, NDUFS5, NEDD8, NFATC4, NLRP10, NRM, NUDT19, P4HA1, PCBP2, PDXK, PECR, PGM5, PHF6, PHGDH, PIN1, PKP1, PKP3, PLA2G4A, PLA2G6, PLIN2, POLE3, PPIL1, PPP1R11, PRPF6, PRR14, PSMC5, PSMD12, PSTPIP2, PTPRC, PZP, RAB10, RAB13, RABIF, RAPH1, RB1CC1, RBM3, RER1, RFC4, RGS14, RGS6, RHOBTB3, RNPS1, RPS15, RPS21, RPS27A, RUVBL1, S100A10, S100A16, SCEL, SCFD1, SDHB, SDHC, SEC61G, SELPLG, SEPTIN2, SERPINA3, SERPINA7, SERPINB5, SF3B5, SFN, SHC1, SLC25A5, SLC35E1, SORBS1, SP100, SPCS1, SPRY4, SPTBN2, SRCIN1, SUDS3, TACSTD2, TAPBP, TGOLN2, THBS4, THUMPD1, TIMM22, TIMMDC1, TMEM126A, TMEM160, TMEM209, TMEM223, TNFAIP8, TNS1, TNXB, TPCN1, TPM1, TPPP3, TPSAB1, TRAPPC2L, TRIM29, TRMT10A, TTL, TXN2, TYRP1, UBE2G1, UBE2L3, UGP2, ULK3, VDAC1, VEGFC, VMP1, VPS26A, VPS28, VTN, WBP11, WDR4, WDR76, WIPI1, WSB2, WWC2, YIPF5, YTHDC2, YWHAB, YY1, ZNF185

Column: 41467_2020_19383_MOESM11_ESM.xlsx-Supplementary_Data_8-Unnamed_1
Caption: large differences in the expression profiles of these populations (6713 of a total of **8**)  Supplementary Data 8
Genes (16): ANKIB1, BSPRY, CDK8, FBXO4, MED11, MED18, MED31, PDZRN3, PRPF19, RNF167, SMURF2, TRIP12, UBE2O, UBR1, UBR2, UHRF1

Column: 41467_2020_19383_MOESM18_ESM.xlsx-Supplementary_Data_15-Unnamed_1
Caption: used Melan-A (MLANA) as a characteristic marker for melanocytes (Fig. 6u, v, Supplementary Data **15**)  Supplementary Data 15
Genes (97): ADGRG1, AEBP1, AIF1L, ASPA, ATG2B, ATP6V1D, ATP7A, BBOX1, C1orf198, CDK2, CDYL, CEP43, CEP57, CHI3L2, CHPT1, CISD1, CLCN7, COL4A5, COX17, COXFA4L2, CRABP1, CRMP1, CRYM, CTH, CYP27A1, CYP2U1, DCT, DPH3, DSTYK, FBLL1, FITM2, GANC, GAPDHS, GP1BA, GPM6B, GPR143, GPR155, H1-1, IL6, INPP4B, IRS2, ISG20L2, KAT2A, KIFC1, KRTAP4-5, MAP2, MAP4, MAPT, MEAF6, MLANA, MREG, MSI2, MTURN, MYEF2, MYO5A, NDUFAB1, NEB, NRBP2, PCF11, PCSK2, PFKM, PHYHD1, PIR, PLA2G4F, PLP1, PLXNC1, PMEL, PRODH, PXN, QDPR, RAB43, RAI1, RIF1, S100A1, SDCBP2, SDK2, SEPTIN4, SLC1A4, SLC25A13, SLC2A13, SLC39A1, SLC6A17, SORT1, SOX10, SP2, ST3GAL4, SYNGR1, TAF1, TMEM120A, TPCN2, TSC22D3, TUBB2B, TUBB4A, TUBB6, TYR, UBE2E1, ZNF24

Column: 41467_2020_19383_MOESM14_ESM.xlsx-Supplementary_Data_11-Unnamed_1
Caption: mast cells, we used carboxypeptidase A (CPA3) as reference (Fig. 6i, j, Supplementary Data **11**)  Supplementary Data 11
Genes (97): ABHD4, AGAP1, AKAP5, ALOX5, ANXA1, BPTF, CALB2, CAST, CD37, CD55, CD69, CMA1, CPA3, CPM, CTSG, CTTNBP2, DDAH2, DGKH, DGKZ, ECHDC2, ENPP3, EPB41L1, ESYT1, FER, FUCA1, GAS7, GATA2, GBP1, GGACT, GGT1, GNAI1, GSR, GSTM5, GZMB, GZMH, HDGFL2, HPGDS, HSPA8, IVD, LAIR1, LAT2, MAP2K2, MBOAT7, MCRS1, MELTF, MLXIP, MRGPRX2, MSRA, NDST2, OSBPL2, P2RX1, PAFAH2, PCBD2, PGAP4, PIK3C2B, PIK3CG, PIK3R6, PLCL1, PLEKHF1, PPM1H, PPP1R9B, PRDX6, PRKCQ, PRKG2, RAB27B, RAB33B, RAC1, RAP1B, RAP1GAP2, RDX, RGS13, RHEX, RHOG, RIN2, SDSL, SERPINB1, SGSH, SLC18A2, SLC27A2, SLC2A6, SORBS1, SPTB, STX11, STX3, SVIP, SYTL2, SYTL3, TACC1, TESC, TGM5, TPSAB1, TRIM23, TRIM38, TXNRD3, UNC13D, VWA5A, YLPM1

Column: 41467_2020_19383_MOESM15_ESM.xlsx-Supplementary_Data_12-Unnamed_1
Caption: characteristic set of both dermal and epidermal T cells (Fig. 6m, n, Supplementary Data **12**)  Supplementary Data 12
Genes (97): ABI3BP, ACAP1, ADAMTSL4, AGAP2, ALOX12B, ANXA6, APOBEC3G, APOH, ARG1, AZGP1, BAZ1B, BCL11B, C5, CAMK4, CARD11, CARMIL2, CD247, CD3D, CD3E, CD3G, CD5, CD6, CDC5L, CDSN, CFI, CLEC3B, COMP, CPN1, CTSW, CYB5R4, DENND5B, DSC1, EML4, EVL, F5, FAM107B, FLG, FMOD, FYB1, GATA3, GBP5, GCC2, GSTA1, GZMA, GZMK, H2BC12, HABP2, ICAM3, IGF1, IGFBP2, IKZF1, IKZF3, ISG20, ITGAL, ITIH1, KPLCE, KPRP, KRT4, KRTAP3-3, LIME1, LPA, MAPK13, MPRIP, MPST, NPRL2, NUP155, OASL, PHACTR2, PIP, POM121C, POSTN, PSTPIP2, PTPN7, PTPRCAP, PYHIN1, RASAL3, RBP4, SEPTIN1, SERPINB4, SFXN1, SH2D1A, SH3KBP1, SIT1, SKAP1, SP140, STAT4, STK17B, SUN2, TADA2B, TBC1D10C, TGM3, THBS3, THEM5, THEMIS, TMPO, TRAF3IP3, TSPYL2

Column: 41467_2020_19383_MOESM10_ESM.xlsx-Supplementary_Data_7-Unnamed_1
Caption: of the FACS-sorted cells revealed large differences in the expression profiles of these populations (6**7**)  Supplementary Data 7
Genes (39): ATR, AXL, BAZ1B, CCND1, CCNH, CDK1, CDK13, CDK4, CDK8, CHUK, CSF1R, DDR2, DSTYK, EGFR, ENG, ERN1, FASTKD2, FASTKD5, LIMK1, LRRK1, MAP2K2, MAP3K3, MAP3K7, MARK3, MST1R, NRBP2, PDK3, PKN1, PRKG2, RAF1, RIOK2, RIPK3, RPS6KB1, STK16, STK35, STRADA, TAOK2, TGFBR1, TNIK
